Paper: PMC13606617
Source: Rummagene, which extracts columns of genes from supplementary tables. Genes are given as human symbols even where the study used another organism, and not in the table's order.

Column: v1.xml-Table_2-Nearest_Genes
Genes (12): LPL, APOC3, BUD13, HECTD4, ZPR1, HERPUD1, RPH3A, OAS3, CETP, GCKR, ALDH1A2, LIPC
